Gene lists read by software from the paper's tables and supplementary files (Rummagene). Names were converted to human gene symbols, whatever the organism studied; row order is not kept.

Genes (12): C4A, C6, PLAC8, C9, C3, TBL1XR1, BBS9, C7, C12orf57, C2, SUPT20H, C5
Column: 12962_2025_Article_616.nxml-Table_1-Index; 12962_2025_Article_616.nxml-Table_2-Index; 12962_2025_Article_616.nxml-Table_3-Index

Paper: PMC11956338
